Gene lists read by software from the paper's tables and supplementary files (Rummagene). Names were converted to human gene symbols, whatever the organism studied; row order is not kept.

Genes (45): PRMT5, NSD1, PRMT6, SETD2, CLOCK, KDM4D, DOT1L, CARM1, PRMT1, SIRT7, SMYD2, EHMT2, KDM7A, KAT8, SIRT6, SIRT2, KDM4B, DNMT1, HAT1, SETD7, PHF8, SIRT3, RNF2, KDM8, KAT2B, EHMT1, ATF2, KDM6A, OGA, RIOX1, KDM1A, SIRT1, EP300, ASH1L, KDM2B, KAT2A, EZH2, RING1, JMJD1C, KDM4C, KDM2A, KDM1B, PHF2, KDM6B, KDM4A
Column: fimmu-10-01119.nxml--Examples
Caption: in the maintenance of the steady-state, responses to activating stimuli, trained immunity, and tolerance (**Table 2**)  Epigenetic factors that influence DC activityKDM6B (JMJD3)WDR5KDM4D (JMJD2D)NuRD complex (HDAC1, HDAC2)HDAC11PCGF6KDM5BHDAC2G9a

Genes (5): HDAC11, HDAC2, PCGF6, WDR5, KDM5B
Column: fimmu-10-01119.nxml--Enzyme

Paper: PMC6557980
